Paper: PMC9206857
Source: Rummagene, which extracts columns of genes from supplementary tables. Genes are given as human symbols even where the study used another organism, and not in the table's order.

Column: 12879_2022_7415_MOESM7_ESM.txt--gene
Caption: the variability of COVID-19 severity in Vietnam (Additional files 2, 3, 4, 5, 6, **7**)  Additional file 7. Table S6. All genset: The overlapping SNPs between all gene set with GWAS significant set
Genes (6): CCR1, CCR9, CCRL2, FYCO1, TYK2, XCR1
